Paper: PMC12861101
Source: Rummagene, which extracts columns of genes from supplementary tables. Genes are given as human symbols even where the study used another organism, and not in the table's order.

Column: CAS-117-335.nxml-TABLE_1-Mutation_of_gene
Genes (14): RB1 PAPPA2 DYNC1H1 DNAH7 RELN DYNC2H1 ASPM CDH1 KIAA1210 MED12 MAP3K1 MAP2K4 XIRP2 TP53
